Gene lists read by software from the paper's tables and supplementary files (Rummagene). Names were converted to human gene symbols, whatever the organism studied; row order is not kept.

Genes (11): ATP5PF, CCT3, F10, F11, F12, F2, F3, F5, F7, F8, F9
Column: dddt-11-909.nxml--NLCs
Caption: mean hydrodynamic diameter (Z-Ave, d.nm) and PDI between 1 and 30 days of storage (**Table 2**)  Values expressed as mean ± SD of the mean hydrodynamic diameter and PDI of the NLCs developed (n=3)1 dayF1F2F3F4F5F6F7F8F9F10F11F12

Genes (10): ATP5PF, F10, F11, F12, F2, F3, F5, F7, F8, F9
Column: dddt-11-909.nxml--Unnamed_0

Paper: PMC5367736
